Paper: PMC11197204
Gene lists read by software from the paper's tables and supplementary files (Rummagene). Names were converted to human gene symbols, whatever the organism studied; row order is not kept.

Column: 12967_2024_5414_MOESM5_ESM.docx-0-Gene_Symbol
Genes (21): PTN SLC7A8 LCP1 GAPDH PALM MET IGFBP2 DOK6 UBE2S FABP3 BTG2 CNNM4 PPIB NMB PAMR1 GRAMD1A CDKN3 VNN1 CD36 CASP1 PTGS2
